Paper: PMC12273453
Gene lists read by software from the paper's tables and supplementary files (Rummagene). Names were converted to human gene symbols, whatever the organism studied; row order is not kept.

Column: 12864_2025_Article_11859.nxml-Table_1-Line
Genes (5): CYRIB, GCH1, HMX1, RLN2, WT1
